Paper: PMC12415264
Gene lists read by software from the paper's tables and supplementary files (Rummagene). Names were converted to human gene symbols, whatever the organism studied; row order is not kept.

Column: BRB3-15-e70796-s001.xlsx-Table_S1-Unnamed_1; BRB3-15-e70796-s001.xlsx-Table_S2-Table_S2_Association_of_the_SNPs_used_as_instruments_with_confounders_in_PhenoScanner_P_5x10-6_accessed_on_2023_12_12
Genes (22): IL13 IL7 IL10 VEGFA TNFSF10 IL4 IL9 IL18 CSF1 KITLG CXCL9 IL17A IL5 CCL27 CCL2 IL2 HGF MIF CCL7 CCL5 IL6 CSF3

Column: BRB3-15-e70796-s001.xlsx-Table_S3-Unnamed_1
Genes (14): IL17A TNFSF10 IL13 VEGFA IL4 IL10 IL9 CCL2 CSF3 KITLG IL7 CSF1 IL2 IL6
